Paper: PMC8489094
Gene lists read by software from the paper's tables and supplementary files (Rummagene). Names were converted to human gene symbols, whatever the organism studied; row order is not kept.

Column: 13058_2021_Article_1472.nxml--Gene_symbol
Caption: we analysed data from 81 patients treated with AIs in a neoadjuvant study [18, **2**]  Immune response genes differentially expressed between pre-treatment and 2 weeks samples from 81 patients treated with anastrozole (18) with a false discovery rate of less than 0.05 and a fold change of greater than 1.5 which included “immune response” as a Gene Ontology categoryCCL14THY1CXCL12CD68CCL22AIF1CD74LY86HLA-DQB1LDB2HLA-EIL11RACCL5HLA-DPA1HLA-DRB3CD4TNFRSF7CXCL16
Genes (18): AIF1, CCL14, CCL22, CCL5, CD27, CD4, CD68, CD74, CXCL12, CXCL16, HLA-DPA1, HLA-DQB1, HLA-DRB3, HLA-E, IL11RA, LDB2, LY86, THY1
